Paper: PMC12656387
Source: Rummagene, which extracts columns of genes from supplementary tables. Genes are given as human symbols even where the study used another organism, and not in the table's order.

Column: plants-14-03535.nxml-Table_2-Target
Genes (9): IL6, AKT1, ESR1, HSP90AA1, EGFR, CTNNB1, TNF, MMP9, PPARG
